Source: Rummagene, which extracts columns of genes from supplementary tables. Genes are given as human symbols even where the study used another organism, and not in the table's order.

Genes (14): ATP2B2, CCNG2, CDK2, CHI3L1, CTSL, DYSF, FOS, MN1, MYC, RASGRP3, RUNX1, SOD2, TIMP1, UQCRC1
Column: copd-14-1355.nxml--Target_name
Caption: both NMES and RE perform a range of physiological roles, which are detailed in **Table 2**  List of transcripts significantly altered in expression following a bout of NMES or REFold change(2−ΔΔCT)Increased after both electrical stimulation and resistance exerciseCHI3L1RUNX1MYCFOSTIMP1SOD2DYSFCDK2CTSLDownregulated after both electrical stimulation and resistance exerciseMN1CCNG2RASGRP3ATP2B2UQCRC1

Paper: PMC6612952
